Source: Rummagene, which extracts columns of genes from supplementary tables. Genes are given as human symbols even where the study used another organism, and not in the table's order.

Genes (43): AMER1, APC, AR, ARID1A, ASXL2, ATM, BRCA2, BRD4, CIC, DNMT1, EPHA3, EPHB1, ERBB3, FAT1, FBXW7, FLT4, KDM5C, KDR, KMT2C, KRAS, LATS2, MLH1, NCOR1, NOTCH1, NRAS, NSD1, PAK5, PBRM1, PIK3CA, PTCH1, PTPRS, PTPRT, RASA1, RBM10, RECQL4, REL, RET, RNF43, SOX17, SOX9, SPEN, TP53, TSC1
Column: v1.xml-Table_2-Unnamed_0

Paper: PMC6443100
